Paper: PMC10723164
Gene lists read by software from the paper's tables and supplementary files (Rummagene). Names were converted to human gene symbols, whatever the organism studied; row order is not kept.

Column: JAPTR-14-294.nxml--Formula_codes; JAPTR-14-294.nxml--Formulation
Caption: Table 2. The ideal viscosity was required to reach rapid sol to gel transition.[19,20] **Table 3**  Evaluations of ocular-based gel formulationsF1F2F3F4F5F6F7F8F9F10F11F12F13F14F15F16F17F18
Genes (11): ATP5PF F10 F11 F12 F2 F3 F5 F7 F8 F9 MAMLD1
